Paper: PMC11052724
Source: Rummagene, which extracts columns of genes from supplementary tables. Genes are given as human symbols even where the study used another organism, and not in the table's order.

Column: 42255_2024_1011_MOESM10_ESM.xlsx-Fig_5b-iWAT_KO_vs_WT
Genes (17): ROCK1 CAMK2A MAPK11 MAPK3 PAK1 MAPK1 GRK2 PDK2 MAPK9 PKD1 CLK1 CDK2 CDK6 TLK2 MAPK8 MAP2K6 CDK4
